Gene lists read by software from the paper's tables and supplementary files (Rummagene). Names were converted to human gene symbols, whatever the organism studied; row order is not kept.

Genes (8): KIF11 NDP FZD4 CTNNB1 LRP5 CTNNA1 TSPAN12 ZNF408
Column: CEO-53-281.nxml-TABLE_2-Gene

Paper: PMC11962705
